Gene lists read by software from the paper's tables and supplementary files (Rummagene). Names were converted to human gene symbols, whatever the organism studied; row order is not kept.

Genes (9): ANO9, CX3CL1, FOXI1, HSPA6, IL36B, MRGPRX3, NOS2, SERPINB2, TLR2
Column: 41598_2022_Article_21715.nxml--Gene
Caption: RA-FLS treated groups In the RA-TNF group, the top five regulators were TNF (p-value 4.**1**)  Top 10 differentially expressed genes based on comparison of RNA-seq data between TNF-α and NP treated cells (RA-TNF/NP), and TNF-α treated (RA-TNF) RA-FLS cellsTop 10 top-regulated genesSERPINB2MRGPRX3TLR2HSPA6IL36BHSPA7CX3CL1FOXI1NOS2ANO9

Genes (10): CCL20, COXFA4L3, CXCL10, CXCL5, CXCL8, CXCR4, IBSP, IL1RN, IL23A, MMP3
Column: 41598_2022_21715_MOESM3_ESM.docx-1-Gene
Caption: Supplementary Information 3

Paper: PMC9568518
